Source: Rummagene, which extracts columns of genes from supplementary tables. Genes are given as human symbols even where the study used another organism, and not in the table's order.

Genes (37): SRPX2, TAGLN2, ITGA1, SWAP70, PFN1, SERPINH1, OPHN1, CAST, IQGAP1, GBP2, COL4A1, CLCF1, PDPN, IGFBP2, MYL12A, CD248, VASP, ZNF821, ANXA2, TNFRSF12A, MSN, CLIC1, MYO1B, CHI3L1, ITGA5, COL3A1, COL1A2, CD93, COL4A2, S100A6, S100A11, LAMC1, EMP3, SPOCD1, VAV3, HSPG2, TIMP1
Column: mmc4.xlsx-tcga_lggGBM_rnaseqv2_megena_spe-gene
Caption: Supplementary Table S4Hub genes of c1_21 c1_360 Pubmed sorted.xlsxList of top hub genes for the modules c1_21 and c1_360 showing the number of Pubmed citations for a given query term (e.g., ‘glioma.pubmed’ means a query of the gene name and “glioma”), as well as status of a gene as significant qGBM DEG (0=false, 1=true)

Genes (1184): PCDH9, CPE, SEMA6D, DNAJC18, RIN1, NRM, SSPN, KCNMA1, VBP1, GPRASP2, TIMM8A, PRMT2IP, PLXNA4, AMER1, PARP2, TRIP10, MBNL3, TMEM47, CES3, ZNF232, MAGED4B, TXLNB, BCL9L, COXFA4, KRT18, HUWE1, PLPP3, ASAP3, ADAMTS4, SAMD9, FHL2, GNAI2, FOXL1, COX7B, JAG1, CSRP2, CD59, GEMIN5, UTP14A, COL5A3, PRELID3B, MAP3K9, CA12, PXK, ALCAM, SNX29, LRP1, ZNF589, NAA10, OTULINL, ZFP36L1, MRC2, KLHL13, DLK1, TSPAN7, CCND2, TMEM229B, BLMH, F8A3, CD99L2, MYBBP1A, RNF112, SLITRK2, KIAA1671, RAB9B, GPLD1, TAF15, SCG2, SMS, PHKA2, COL13A1, DRAXIN, TMX4, EPAS1, SMIM10, EFS, MAGEA1, CYFIP2, VGLL4, CFH, NREP, STK33, RPL10, MATN3, COMMD10, FAM156B, DSG2, DLL1, CYP27C1, ROR1, LDLRAD4, BTD, SPOCK1, MYC, HTATSF1, AMOTL1, LOXL4, NRDE2, CDCA4, MLC1, PCDH7, MAGEE1, SLC2A12, GPM6A, RASAL1, ZCCHC18, CENPV, PNMA6A, DUSP5, KATNBL1, H2BC11, FMR1, MAGEH1, CCN2, TNC, TJP2, WDR36, FAM20C, IRF2BPL, FILIP1L, POLA1, CERT1, ID1, NMRK1, BTBD6, RTL8A, PDGFA, LPL, NLE1, EMILIN2, TNFAIP3, KIF21A, GRIK1, SLMAP, VIM, HMGB3, HEXB, GCNT1, PLPP2, CACNA1C, HLA-DRA, CLSTN3, NUMB, C1R, KCNH2, WDR13, IFI6, PRDX4, ASCL1, RIMBP2, GPER1, DALRD3, SMIM14, GLCCI1, CFAP20DC, ACSS1, AHNAK, AGRN, FAM120C, PGK1, COL12A1, TAGLN3, MAP3K7CL, AKAP12, ALK, ADSS1, STEAP3, ST7, MCOLN2, RAB3IP, MAP3K5, C14orf132, HMCN1, PGM2L1, ADGRL2, ATP10A, ZNF544, ARL4C, EPB41L3, RLIM, RCAN3, LAS1L, THSD7A, PPDPF, SEPTIN6, NKRF, TAGLN, EFNB2, DGAT2, ACAT1, PLAAT1, FZD4, TBC1D25, MAN1C1, SOD3, IQCJ-SCHIP1, ADRA2C, PLCD3, UNC5C, SYNM, PHF1, KLC1, NUDT10, CRELD1, GPR12, SUMF1, GPM6B, COLEC11, ARRDC3, PRAME, MFAP4, SPARC, SPHK1, PGBD5, MAGEB2, DGKI, SLC26A4, SLC22A5, NOS2, PUM3, PPIP5K2, POPDC1, SPP1, EXPH5, MYO5A, KIAA0513, EGFL7, PROS1, TCEA2, PRRX2, SEPTIN8, VLDLR, PTGFRN, LARP1, RGL1, FSTL1, RBM3, TMSB15B, CDKN3, VDAC1, ITPR3, SLC32A1, ARMCX1, EPS8L1, COPS3, ADAMTS9, ADRA2A, CORO2A, SP140L, PDZRN3, HOGA1, ILDR2, MSN, KCNC1, TLL2, DCP2, DSCAM, NAT16, TRAPPC2, FTSJ1, TSPAN17, FREM2, PPP1R35, SLC25A14, TFPI, GRIPAP1, SLC66A3, PTCHD4, NUDT14, MCTS1, CHCHD6, VMA21, TACC1, TAB3, SEMA5A, REEP6, ALPK2, PJA1, SMAGP, CCDC86, TRMT2B, PARP16, TMLHE, BEX2, ALG13, IL17RC, NFIL3, ST8SIA5, TEP1, EMC3, TRABD2B, C20orf96, TCOF1, ELOVL2, SLC22A17, RPH3A, SYNE2, FOXN3, ADGRB3, LDLR, LDOC1, INTS6L, USP46, PREX1, LONRF2, CAMKK2, DPYD, AP3M2, LIN7A, KANK2, ARID5A, SLC7A2, EMD, CSRNP1, THOC2, VIPR1, ST6GAL2, EHBP1L1, SIDT2, STAT2, TPBG, RPL36A, MORF4L2, PFAS, BCAN, OTUD5, SPATA13, SLC16A9, TNNT1, BMP4, PLP1, MOB3B, CDK5R1, GABRG1, GNAI1, YPEL3, FHOD1, SH3BGRL, CCNG1, ARHGAP12, NRP2, HIF1A, C3orf18, COL3A1, CD109, GXYLT1, TRMT9B, SERINC2, SLC26A6, MAN2A1, DOCK5, KIAA1549L, CDKN1A, NETO1, HINT1, ANKS1B, SH3BGR, TMEM237, NRIP3, P2RX5, IKBKG, KCNJ4, F2RL1, IFNGR1, HLA-B, OSBPL3, FOSL2, DYM, ANKRD12, SLC6A11, LYPD1, NOP2, PON2, SH3PXD2A, UBQLN2, NTN1, ETNK2, PABIR2, BMERB1, FAM50A, TBC1D23, SIK2, SCFD2, MAP3K15, MAFK, NHP2, COLEC12, CAAP1, MEF2C, GTF2IRD2B, SNX9, AFF3, PHKA1, SLC37A1, CMTM6, KIF26B, APOO, SQOR, C10orf90, CALCRL, NPM1, PLXDC1, NOP14, BTBD3, TSR2, RADX, FUNDC1, STING1, ICA1, ICA1L, THRB, ENTPD1, ALDH2, NFATC1, GJA1, TFAP2C, ZNF711, LHFPL2, SVIL, DPP6, NTSR1, SLC47A1, MASP1, CHSY3, MOSPD1, ENTREP1, ASS1, FBN2, SDC4, TIPARP, TFCP2L1, ITGA6, FRMD6, CPQ, PHLDA3, SYNGR3, EOLA2, PACS2, CXCL14, ABHD4, APBB1, LIMS1, CUL4B, OLFM2, ELK3, PNMA3, FAM114A1, PHLDA2, MAPK9, VCF2, DELE1, ELMO1, KIAA0040, RPL39, SASH1, NT5C3B, ARHGAP29, TSPOAP1, PDE7A, CHST1, PRICKLE2, NME3, SCML1, SOCS2, SMIM11, ZBTB46, PLD3, EIF4A1, USP27X, TMEM240, NDUFAF2, TRPS1, NLGN4X, KLK6, RPS14, CA2, SAMD3, LPCAT3, OLFML2A, EHD2, COL15A1, GNL3L, SIX6, SLC25A5, STEAP2, RNF175, UBA7, ANKRD13B, NEDD9, NKIRAS1, RPS4X, SLC14A1, MYCL, LRRN2, APLP1, ELK1, ISOC1, HIVEP3, CLUH, MDK, PLAA, MGP, MATN2, REEP5, MAPKAPK3, PPP1R9A, SFRP1, RASA4B, SLC7A6, FGD1, BCAR3, MPP1, ARPC1B, VCL, C1QL1, TGFB1, ADAMTS10, SLC6A6, MMP28, ZDHHC9, MED12, RRAS, ARFGEF3, C1QBP, PPARGC1A, PNMA8A, ITM2C, RNF182, SCARA5, OGT, ARHGEF3, CDK18, RCL1, ALDH6A1, KCNK10, SYTL2, SMC1A, PNMA2, PPP1R3F, C1GALT1C1, CASK, ZMAT3, CELSR3, PMP2, COL19A1, PCNX2, SSR4, UBE2A, POLR1E, ENOX2, COBLL1, TNFRSF21, MYO5B, TSHZ3, MTERF3, EMP1, ABHD2, RFX2, DKK3, LPAR4, MYH9, QPRT, LAMB2, ZCCHC9, SOX8, RFFL, LBH, CRABP1, TIMP3, VCAN, PLA2G4A, ACHE, ALDH5A1, SELENBP1, SH3BGRL3, DIAPH2, SLC8A3, GPRASP3, VAMP3, TPM1, ETF1, UIMC1, RDH10, PTN, RGL3, SCG3, ZC3H12B, RHOJ, NUAK2, SORBS2, RTL8B, TMEM178B, SATB1, KBTBD11, TADA3, MAMLD1, IQGAP2, TRIP6, RRAGB, RPL17, NPDC1, SLX1A, SYT17, PRSS23, SH3BP5, HCCS, CADM4, CNOT6, RALGAPA2, GPR85, TCEAL8, TOX, ZNF275, C2orf80, MAPK15, METRNL, GNE, KDELR3, PRKCD, CDKN2C, COL22A1, TMEM43, GCNT2, PRXL2A, SYNJ2, MYOF, UXT, NT5E, NRXN3, PELI2, ECM1, C9orf72, MAGEC1, UNC13B, DTD2, PRPS1, CEP170B, GRPR, KLHDC8A, CYBRD1, SSTR3, FLRT3, CNN2, PAK1, CRACR2A, PDHA1, TWIST1, PPP2R5B, SMPD1, RAPGEF5, PDLIM5, RASSF2, EVA1A, MYADM, TRPA1, SLC19A3, NPC2, ST6GALNAC2, KAT2B, ITPRIP, NUDCD2, STRA6, MMP15, MEGF10, NDUFA1, ATP11C, KRT8, INHBB, NR4A3, SLC4A11, CMSS1, GOLGA2, ILK, PPARGC1B, TSPAN9, PRCP, ANKRD28, FN1, SAV1, GLRB, VASP, DHX33, DAPK1, RYR2, NDRG1, LRP1B, CEMIP, WDR77, DGKB, GLT8D2, RNF113A, DDB2, CYRIA, SLC25A43, PLEKHB1, ACOT9, TCEAL7, BHLHE41, LOXL3, SNX12, ARF6, C1orf198, AIFM1, BST2, ITGA5, ITM2A, MAB21L1, STARD4, CPEB2, FGL2, EGFR, LYPD6B, UTRN, SIK3, ABCA1, TCERG1, TFE3, TSPYL2, ZFYVE1, HOXA3, SHD, DUSP7, RALGPS2, COL6A2, ASB9, NDUFB6, PWWP2A, CAV1, ACSL1, TBC1D30, ITGA9, HSD3B7, RBBP7, DPF3, PLXDC2, COL4A1, MLLT11, VCAM1, LTBP2, NTRK3, CLCN4, PYROXD2, MFSD2A, YTHDC2, MAP7D3, SVEP1, SERINC1, NDUFB11, PLEKHG4B, SEMA3C, SAT1, DPP10, OPTN, SLC22A15, NBL1, PLAU, OPRL1, PRKCQ, PBX3, SHFL, ARL8B, C5AR1, MAGI2, COL6A3, PLAT, MED14, SOCS1, HMOX1, USP11, EMID1, BMPR1B, NTM, B4GALT6, CLCF1, OLFML2B, PTX3, NGFR, MCC, RASL10B, CLGN, BOD1, IL11, FUT9, AHNAK2, COL18A1, NCAM1, ADORA2B, ZXDB, GABRQ, FAM3A, CHGB, CD9, SFXN1, F8A1, MACROH2A1, NAGLU, SDC2, RBMX2, PTGS1, LMO1, ABHD17C, PROSER1, ATCAY, DEPTOR, LAMA4, DSCAML1, CA14, BEST3, HDAC9, PLCD1, MYO1E, CRB1, IL21R, CTNNBIP1, COL20A1, DMRT1, NETO2, NCAN, PRKAR2B, PQBP1, ROR2, ITGA3, SFXN3, BASP1, TSC22D3, SARM1, PDLIM1, COL9A3, SYDE2, PPP2CA, CAPG, CCNQ, JAG2, HOMER3, IL13RA1, PKIG, NXPH1, CAV2, PCK1, ATP1B2, APLP2, HNRNPAB, SPARCL1, CLXN, ARF4, DKC1, COBL, SMCO4, KIFAP3, WWC1, TANC1, PTGR1, DLL3, COL4A2, WDR55, PODNL1, LOXL2, ARAF, LRP10, TUSC1, TXLNG, LYRM7, IGDCC4, KCNMB4, STOM, ADAP1, AXL, NKAP, LGR5, B3GALT5, GEM, ATP1A2, RPAIN, RHBDF1, LRRFIP2, EPB41L2, RIOX2, PDGFB, KIF13B, ANXA5, SNTG1, USP19, SRP19, LAMC1, SLC35F2, MAP2K6, TUBA4A, MICB, CHST8, MYBPC2, BOK, IRX6, S100A10, NOL6, NONO, ATP8A1, NOTCH3, CLU, GFRA1, IGFN1, PRRX1, NLGN1, STEEP1, SKAP2, PLK2, PIR, DACT1, MAST4, C11orf68, RIMS2, OFD1, FBN1, CAMSAP3, OTOR, VGF, EBF3, CDH2, TTN, FUNDC2, ACTN1, ZNF560, NOP16, RBM5, MTMR1, RAD50, NRN1, MRAS, LYPLA1, RIMS4, IER5L, STX1A, GPC4, TPP1, NRIP1, RGS17, GPC1, GLP1R, NIBAN2, PGRMC1, SYT11, FBLIM1, TH, EFHD1, SLC8B1, GCA, ENPP1, CTSB, CHST2, IP6K1, CYP27B1, KLRC2, CCDC85C, SLC25A53, SORCS2, GBA1, RPL22L1, CD74, EFNB1, GPNMB, MYLK, RCN3, ZC4H2, LYPD6, BACE1, ELAVL3, RHOC, GPR68, SLC16A4, TOMM5, DENND11, FABP6, ABTB1, PRELP, FAM43A, IGFBP3, WNT5A, FAIM2, RAB33A, GATA3, FAR2, ALG3, PLEKHA7, FBLN7, GALNT6, LIG3, FLOT1, PCGF5, PRELID1, NPTX1, ANKRD18B, CNIH3, RANBP3L, MID1IP1, CASP7, IRAK2, ZMAT1, GAL3ST3, KCNT2, ITM2B, BMX, GJC1, ZDBF2, SIPA1L2, NES, GPC3, TIMM17B, DUSP9, FBXO32, TBXA2R, FRMD4A, NOX4, TENT5A, PARP14, FOSL1, CD44, DDR1, ADAM23, FOXA1, MYO15B, SSBP2, SPOCD1, HYDIN, DCX, DAG1, PRDM8, GAP43, LEMD1, HEY1, HPRT1, MTURN, SNX2, JADE3, PPM1J, ARMCX5, IDS, GRIA4, VXN, CYP2E1, NR1D2, ZFHX4, ZNF648, RNF44, BOC, SYNE3, FMNL2, FBXO27, CSRNP3, SIPA1, CPED1, SAMD5, ICOSLG, RACK1, CD55, AIG1, TLX2, NRXN2, EIF2S3, IRAK1, AKAP7, ZNF280C, DAPK3, CCDC80, TTC19, CHRNA1, MR1, IFI16, WNT11, DNAJC12, ZNF503, HOXA2, PIK3CD, EIF4E3, SCUBE2, NCKAP5, BRCC3, TMEM45A, ZBTB33, IL17RD, FGF13, LRIG1, NR0B1, ADGRV1, RPL26, SYBU, YIPF6, NUDT11, TASOR, KAZALD1, HOXB13, MLH1, STUM, PHF6, APBA1, C3orf70, LARS1, SYTL5, NAPRT, RBMS3, SLC9B2, PPIF, SYNC, AHR, DMRT2, COL5A1, HUNK, MICALL2, GPRC5A, PTPRG, LRRN3, MID1, ALDH1B1, HNRNPH2, PAM, TARBP1, CCL2, CAMLG, CDH13, ZCCHC12, TSPAN13, USP43, ZNF182, IFI27L2, MAGEA2, ITGA10, VASH1, GPC6, FBXL7, TMEM38A, TMEM158, PPP1R18, AKT1, UPF3B, ZBED3, SCN1A, ANGPTL4, MFNG, AKR1C1, COL23A1, HHIPL1, DUSP4, PTPRH, FOXP2, PHYKPL, F2R, OCRL, TCAF2, GLA, BLCAP, TMEM200A, LMNA, HSPA9, PTPRO, ETS2, HOXA13, EEF1A2, APC, DYNC1I1, HAPLN1, MRGPRF, KCND3, TMPRSS5, CAVIN3, ARMCX4, ANGPTL2, IDH3G, TMEM163, NYNRIN, GLIS1, PTPRE, MAP2, MPZ, HMGN5, IQSEC1, PCDHGB7, CA10, STAG2, WNT7B, TLE1, ATP8B3, PIP5K1B, PTGES, COL8A1, MAT2B, NSDHL
Column: mmc1.xlsx-Sheet1-DEG_in_2_wk_chase_1195
Caption: Supplementary Table S1List of DEG in qGBM.xlsxLists of differentially expressed genes (DEGs) between GFPhigh (quiescent) and GFPlow (proliferative) cells in organoids of GBM cell line SD3. DEGs from 2 and 4 week -Dox chase organoids are shown (filtered for protein coding genes). Also listed are the common DEGs of both chase paradigms

Genes (649): GALNT5, NAV1, KCNT2, GPC1, KMT2E, EMP1, PSAT1, GEM, LRP8, RNF24, PTMA, NUP210, TMEM178B, CHCHD3, REEP5, TSPAN17, GNE, NPTX1, GPR12, EFNB2, C10orf90, PLPP3, PIP5K1B, URB2, MYLK, MEF2A, TLE4, THBS1, PRICKLE2, AMOTL1, INHBE, ASAP3, RALGAPA1, CASP7, BLCAP, SVIL, CAV1, SUV39H1, FREM2, PLAG1, EPB41L1, ZFYVE26, NECTIN3, KIAA1671, PLEKHG1, RIMOC1, PER3, PRCP, PRRX1, ANXA5, NEDD9, IGSF9, TFAP2B, IGFBP3, HS3ST3B1, GABRA4, ITPR1, GRK6, C1orf21, TSHZ2, RBBP4, AHNAK2, KIAA0513, ANP32B, TUT7, LRRFIP2, SINHCAF, PPARGC1A, BTBD3, ZNF608, FAM120C, FN1, ACTA2, SP140L, FLRT3, CRIM1, PTPN12, TNIK, SYNE2, TMEM43, STEAP3, NCOA3, CHD1, MDFI, ARHGDIA, KCNN3, SCPEP1, ATXN7, FAM20C, GPX3, COL4A2, TMEM47, SLC25A5, MAP1B, PPL, C2orf80, PCNX2, MBNL3, FAM114A1, TMTC1, FRMD6, TRPS1, LAMP5, RNF44, CNOT4, AXL, KIF16B, PTPRZ1, ZNFX1, TPPP, PCK1, SPSB1, COL1A1, TFCP2L1, TRIP11, SHMT2, ATP2B4, A2M, AHNAK, PAIP2, APOD, PLOD1, PPP1R13B, LPP, FUNDC2, PARP1, THRB, PAM, TLE1, PDGFA, LTBP2, SARAF, GFRA1, DAG1, EFTUD2, PALM3, SASH1, LOXL4, CA12, FMNL2, SERINC1, KIRREL1, KIAA1549L, YTHDC2, IQSEC1, SKAP2, STAT1, SYNE3, BNC2, PTPN14, NCAM1, TMX4, MYCN, CPED1, CNOT6, SYT17, GJC1, VGF, MYH15, SCG2, EHD2, HDAC9, ILF3, GPR68, BCAS1, SIDT2, SYNJ2, BCL9L, TOX4, EPAS1, PROS1, ZNF436, SIPA1L2, PCDHB12, IQGAP1, RASL10B, PLEKHG4B, KIF26B, EPS8, BZW2, ATP5MC2, CNIH3, PLEKHH2, ZFP36L1, CAMKK2, STOM, CCND2, HIPK3, OGT, DST, NETO2, TACC1, TMEM200A, PUM3, TMEM63A, PCDH7, PDLIM5, PKMYT1, ABHD2, BNIP3L, SEPTIN6, CAPN2, PRKCD, AKAP12, RBM5, ICOSLG, IL6ST, ALKBH2, POLR1E, SF3B3, COL20A1, NAV2, SPATA13, OLFM2, TPM1, SLC7A5, CLUH, CDKN1A, RFTN2, GNL3L, EFNB1, FLAD1, ZNF521, MANBA, RBMS1, CASK, CCNK, MDH2, ZNF711, RNF19A, C1orf198, OSMR, CD59, ZFHX3, NAT16, NPIPB5, CAMK2N1, APC, MYO5B, UBE2G2, DUSP4, RPL36A, SNRPD1, COL6A2, MYADM, CTSB, IRAK2, PTPN21, SVEP1, TPP1, MXRA7, AUTS2, PLXNA4, ZHX2, PGM2L1, EIF4A1, RNASEL, ELAVL1, GOLGA5, BHLHE40, KCNE4, CD44, NFATC2, MYOF, KIF20A, CLN6, TTLL12, CERT1, CD109, LGR5, TANC2, CRYAB, GJA1, NPC2, AKAP6, EXPH5, SLC8B1, IDH1, ADAMTS4, PDE7B, TAGLN3, TMEM255A, ARL4C, SYTL4, PTPRE, CLU, RASA4B, ENDOD1, TMEM158, FUT9, AAK1, SERTAD2, IDH3G, KIAA0040, MTMR3, GPRC5A, C14orf132, NT5E, DPP6, MORF4L2, SSBP2, COL4A1, DPYSL5, PCLO, GPM6A, AHR, HRH1, SNRPA, SNTG1, RPS5, TRMT9B, FZD4, CNOT9, EIF4E3, ACACA, EXOC3, RDH10, PHLDA1, CHST2, TMEM9B, CFH, ARHGAP21, NFASC, SPRED2, COL15A1, GIPR, SERPINE1, UACA, BHLHE41, SLC7A2, SYT11, RCL1, PCDHB16, ATP2B2, STIM2, HSPA9, GPC4, SLC6A6, FLOT1, HIF1A, RANBP3L, TMPO, BTBD19, SP100, IRAK1, RPS3, TSPAN12, ANKH, MTMR1, RIMS4, SFXN3, RPS4X, FNDC3B, ANKRD12, ANXA1, PLXDC2, SFXN1, HMGB3, DDR1, OPTN, TICRR, CPSF6, CSF1, LAMC1, FILIP1L, CPEB2, ST3GAL1, LIMS1, FBXL5, CNN3, KCNF1, AMT, KCNK10, MGP, PTX3, APBA1, LDLRAD4, SEC14L1, PHB2, GFAP, SCARB1, GPATCH2L, TRAP1, XRN1, SOD3, PSAP, CAV2, LDHB, RAP1A, LRRN1, OLFM1, MAGEA2B, PUS7, CA14, SAMD4A, ZBED3, ARF4, RACK1, PRUNE2, OLFML2B, SERINC3, EFHD1, XYLT1, CNTNAP2, SH3BGRL3, VMA21, STAG1, STOML2, NES, NOVA2, PFAS, VCAM1, KCNMA1, CDH13, STAM2, FOXN3, UCK2, CALD1, SORBS1, RRP1B, TNFRSF21, LARS1, VCL, DHX33, MID1IP1, TCOF1, HGSNAT, H1-4, FSTL1, PXK, H2BC5, ARRDC3, PEA15, ERBIN, ARHGAP29, LRP10, PHKA1, GSN, AEBP1, PRPS1, LAMB2, PTPRO, ZFHX4, CEMIP, SLC1A3, LOXL2, B3GALT5, LMO2, CCDC80, COL12A1, COBL, EYA1, BMERB1, SIK2, ALDH1B1, KIFAP3, DGKA, NTRK3, NCR3LG1, ZNF502, EGF, LYST, UTRN, BOC, LAMA4, PI15, HLA-A, QTRT1, CPD, FAM161B, RPS14, SLC22A17, NFAT5, MOXD1, NRN1, FOXM1, SPARC, TPBG, DKC1, ZBTB38, CHPF, STAT2, MSI1, APOL2, SEMA6D, DSCAM, APLP2, PHGDH, ABCA1, ENO2, COBLL1, RBM15, SEMA6A, LRRC8C, MCC, RUMY1, ATXN1, RGS16, BCAT1, PRSS23, ANXA6, ENPP1, SELENBP1, ASRGL1, GPRC5B, COL6A1, POLR3K, KCND3, HEY1, TUBA1B, ADGRL2, SETBP1, NOTCH3, ZNF615, CPNE5, SLC35F2, BACH2, SLC41A3, PLAAT3, NOP16, ICAM1, MYBBP1A, PPAT, CIT, TEX15, FOSL2, FBXL7, COL19A1, FOXP2, KDELR3, GPNMB, RPL10, TMF1, ALDH3A2, FRMD5, S100A10, SEC24D, ETF1, ITM2B, EGR2, HTRA1, SERPINF1, ANGPTL2, PAICS, MFSD2A, RBPMS, HNRNPAB, CALCRL, COL1A2, RPLP1, RPLP0, CD9, SLC25A53, IGFN1, POLR1A, SLC26A4, ZMAT3, NMNAT2, TNC, NDRG1, SP110, CCDC146, ABCC3, COL5A1, AKAP7, TP53, PTTG1, DPP10, PLXDC1, PLCD3, RNF213, PARP14, BCL6, GLT8D2, SMG5, H3C2, TIMP2, VIM, RPL26, NPM1, NREP, EDN3, JAG1, CAMK2D, LRP1, METTL1, COL5A2, MAGI2, CSGALNACT1, KBTBD11, FGF1, SLC2A1, ALCAM, SPARCL1, OTUD5, UTP14A, EEA1, MR1, PABPN1, ZNF160, TXLNB, ETV4, TNRC6B, GAS2, RNF13, PPARGC1B, HNRNPA0, DLX5, ITGA3, AIFM1, NR6A1, CDKL5, LPL, RUVBL1, SDC4, GPC6, ITGB8, SYNM, EIF2S3, DKK3, AFF3, COLEC12, SEMA5A, ACTN1, LMNA, CYBRD1, ABHD4, CHRDL1, IGFBP5, GRIA4, TNS1, MACF1, TIMM44, ABCF2, MRC2, NBEAL1, PLEC, NFIL3, GLIS3, RNF217, BCL11A, RIMS2, POPDC1, PPP1R18, TRIP6, EGFR, CLIP3, PDZRN3, CHRNA1
Column: mmc1.xlsx-Sheet1-DEG_in_4_wk_chase_653

Genes (342): KIAA0040, SP140L, CDH13, KIF26B, SLC25A53, C2orf80, C14orf132, GPM6A, TRPS1, ARF4, FUT9, FUNDC2, ZNF711, TMEM200A, RASA4B, SOD3, MYOF, SLC6A6, RNF44, ADAMTS4, OLFML2B, FLOT1, FOXN3, ANXA5, POLR1E, AHNAK2, CYBRD1, EFNB1, FN1, FMNL2, PLXDC2, MYADM, COBL, EFNB2, COL19A1, BTBD3, BHLHE41, AIFM1, NEDD9, NOP16, SCG2, EIF4A1, PLXNA4, ETF1, ABHD2, NAT16, NREP, DKC1, SYNJ2, CAV1, BOC, CLU, C10orf90, ACTN1, NETO2, TFCP2L1, TACC1, BMERB1, COL5A1, TXLNB, JAG1, LOXL4, MORF4L2, FILIP1L, NES, SEPTIN6, KIAA1671, SYNM, IGFBP3, KCND3, TMEM47, LGR5, CD9, AHNAK, CTSB, TSPAN17, SLC22A17, CASK, AXL, MFSD2A, RPL26, SSBP2, SFXN3, DPP6, LAMC1, GPR68, CEMIP, LMNA, IGFN1, TAGLN3, PRRX1, DDR1, OPTN, C1orf198, DAG1, PRKCD, KDELR3, FAM120C, PROS1, RIMS4, ITM2B, GRIA4, UTRN, NPTX1, KCNK10, SVEP1, FREM2, PFAS, ARHGAP29, HEY1, PPARGC1A, SEMA5A, CAV2, RDH10, AKAP12, SERINC1, VIM, PRCP, TMEM178B, TMX4, KCNMA1, GPRC5A, RPL10, NDRG1, APLP2, CNOT6, UTP14A, DPP10, LARS1, EHD2, AFF3, SLC35F2, VMA21, ZFHX4, PIP5K1B, LRP10, ARRDC3, ZFP36L1, CD44, KIAA1549L, ADGRL2, NRN1, ANKRD12, COL4A2, RACK1, PRPS1, HNRNPAB, GLT8D2, IRAK2, GPC1, FOXP2, CD109, SYNE2, FAM20C, PAM, PLPP3, CA14, FRMD6, FOSL2, GPNMB, MYLK, MRC2, PUM3, FZD4, KIFAP3, CHST2, AHR, ZMAT3, GPR12, TRIP6, EGFR, TNC, ANGPTL2, VCAM1, PTPRE, LAMA4, PLCD3, VCL, COL12A1, CASP7, CLUH, HIF1A, PDZRN3, APBA1, PCK1, NT5E, SVIL, RBM5, KBTBD11, LOXL2, ABHD4, ARL4C, LRRFIP2, PPP1R18, COL4A1, NTRK3, EIF2S3, CDKN1A, NFIL3, HSPA9, CFH, CA12, COL6A2, PARP14, CAMKK2, HDAC9, PLEKHG4B, SFXN1, CCND2, SELENBP1, COBLL1, ALDH1B1, GEM, NPM1, REEP5, PCNX2, ZBED3, VGF, GPC4, COL15A1, SASH1, EIF4E3, SIPA1L2, IQSEC1, OTUD5, PPARGC1B, SDC4, KIAA0513, NPC2, ENPP1, SLC26A4, PTX3, DUSP4, TMEM158, DHX33, SLC25A5, GPC6, TPM1, POPDC1, SYNE3, LPL, CPEB2, SYT11, LTBP2, SPARC, GJA1, PRICKLE2, RCL1, TMEM43, PLXDC1, SYT17, SNTG1, GJC1, MYO5B, MTMR1, DSCAM, COL20A1, FBXL7, LDLRAD4, MCC, CPED1, RIMS2, EMP1, PXK, MR1, SLC8B1, STAT2, SH3BGRL3, SKAP2, SPATA13, MBNL3, PGM2L1, AMOTL1, ITGA3, CERT1, CCDC80, ABCA1, CNIH3, SIDT2, MID1IP1, FLRT3, TLE1, STOM, FSTL1, CD59, TNFRSF21, CALCRL, PRSS23, EFHD1, YTHDC2, NCAM1, HMGB3, TCOF1, RANBP3L, PCDH7, NOTCH3, APC, IDH3G, SLC7A2, SPARCL1, KCNT2, IRAK1, TRMT9B, CHRNA1, GNE, SIK2, DKK3, STEAP3, RPS14, RASL10B, LRP1, PDLIM5, MGP, TPP1, PDGFA, BLCAP, ICOSLG, TPBG, RPS4X, LAMB2, PTPRO, OLFM2, BCL9L, GNL3L, THRB, B3GALT5, LIMS1, ALCAM, GFRA1, AKAP7, SEMA6D, FAM114A1, EXPH5, EPAS1, ASAP3, COLEC12, MYBBP1A, PHKA1, MAGI2, OGT, S100A10, RPL36A
Column: mmc1.xlsx-Sheet1-DEG_common_in_2_wk_and_4_wk_345

Paper: PMC6491796
